Paper: PMC11465088
Source: Rummagene, which extracts columns of genes from supplementary tables. Genes are given as human symbols even where the study used another organism, and not in the table's order.

Column: mmc2.xlsx-Table_S1-Unnamed_1
Genes (42): ADD2, ADM5, ANKS1B, ARAP3, BRPF1, DLG5, ENTPD7, EZH1, FMNL3, GREB1, HDLBP, HHATL, IARS2, KALRN, KLK11, LAMC1, LIG1, MELK, NEURL1, NFRKB, NSFL1C, NUP85, PHRF1, PLCH2, PODNL1, POLD1, POLR2A, PPFIA2, PRCC, PRPF31, RALGPS2, RDH13, RET, RHBDL3, SHBG, SLC39A11, SLC39A6, SUFU, TGFB2, TMEM59L, UBOX5, ZSCAN22
